Paper: PMC11156604
Gene lists read by software from the paper's tables and supplementary files (Rummagene). Names were converted to human gene symbols, whatever the organism studied; row order is not kept.

Column: mmc1.docx-4-Table_S5_Prediction_of_target_genes_for_miR-183-5p_using_the_miTarBase_database
Genes (59): AAMP ABRAXAS2 ANKRD36 ARHGAP32 ATP6V1G3 BCL11B BTRC CAPNS1 CCT3 COMMD8 CTDSPL DBT DNTTIP2 EIF4A2 ERG28 FAT2 FOXN2 GID4 GP2 H3-3B HNRNPL HSPA1B ITGA8 KCTD15 KLRD1 LARP1 LYPLA1 MDM4 MRTFB MYBBP1A NEUROD2 NR3C1 PAK4 PDP2 PITPNM3 POLH PREB PTP4A2 RALGDS RECK RNF41 RTN4 SERTAD4 SIGLEC9 SLC31A1 SNAI2 SRSF2 STK40 TGS1 TMED7 TMSB4X TRIM28 TSKU TWNK UQCRC1 WDR26 YY1 ZFAT ZNF486

Column: mmc1.docx-4-Table_S5_Prediction_of_target_genes_for_miR-183-5p_using_the_miTarBase_database_1
Genes (59): AANAT ACP6 AP1S3 ARHGDIA AUH BET1L CAPZA1 CELF1 CR1 CTSB DDAH1 DOCK1 EIF4A3 EZR FBXO32 FOXO1 GINM1 GPR75 HARS1 HNRNPM HYOU1 ITGB1 KNTC1 LARS1 MAP3K3 MEAF6 MORF4L1 MYCBP2 NFIL3 NUB1 PANK3 PEAK1 PLA2G2D POGLUT3 POP7 PRMT2IP PRR23A PTPA RBM34 REV3L RPAP2 RUNX1T1 SFSWAP SIN3B SLC35E2B SNRPD3 SSTR2 SUCO THOC2 TMED8 TNFRSF10A TRIM37 TSR1 TXNIP USP19 WDR31 ZBTB34 ZFHX4 ZNF616

Column: mmc1.docx-4-Table_S5_Prediction_of_target_genes_for_miR-183-5p_using_the_miTarBase_database_2
Genes (59): ABCC10 ACY1 API5 ARHGEF5 AURKA BMERB1 BMI1 CCDC142 CEPT1 CRIM1 CWC25 DGAT1 DSN1 EIF4EBP2 FEN1 GLO1 GSK3B HCFC1 HOXA5 IDH2 ITPKB KIF2A KRAS LATS2 MARF1 METTL2B MPRIP MYO10 NHSL2 NUFIP2 PCLAF PFKFB3 PLEKHB2 POFUT3 PPP2CB PRRC1 PTPN11 RC3H2 RFC2 RPL23 SEC14L6 SGTB SLC18B1 SLC38A9 SOCS6 ST13 SYNJ2BP TIGD2 TMEM108 TNRC18 TRIM71 TTC9C UBE2Z USP22 VCF1 WDR33 ZC3H18 ZFP36L1 ZNF621

Column: mmc1.docx-4-Table_S5_Prediction_of_target_genes_for_miR-183-5p_using_the_miTarBase_database_3
Genes (59): ABCF1 AKAP12 ARF3 ARK2N ASB16 AVL9 BRPF1 CCNB1 CLN8 CS CYB5D1 DGCR8 DTYMK ELAC2 FAM110B FKBPL GAS1 GLUL GSPT1 HINT1 HPSE IGF1R IZUMO2 KIF5C KRTAP3-2 LENG8 MASTL MINDY3 MSH2 NAA30 NIP7 OPN3 PDCD4 PGM2L1 PLEKHM1 PPP3R1 PSEN1 PTPN9 RCAN3 RGS2 RPL7L1 SENP1 SH3D19 SLC24A4 SLC5A3 SPIN4 STIP1 TDRD1 TIMELESS TMEM170B TNRC6B TRIM72 TTF2 UBP1 USP8 WDR53 ZC3H4 ZFPM1 ZNF805

Column: mmc1.docx-4-Table_S5_Prediction_of_target_genes_for_miR-183-5p_using_the_miTarBase_database_4
Genes (58): ABHD14A-ACY1 AKAP13 ARFGAP2 ASH1L B3GNT2 BRWD1 C19orf47 CCND1 CNBP CSNK1D CYB5D2 DKK3 EFHD2 ERBIN FAM217B FNTB GATA6 GNG5 GSR HIPK2 HSP90AA1 INSIG1 KAT2A KLHL23 KY LRP6 MBD4 MIPOL1 MTF2 NACC1 NIPBL OTUD4 PDCD6 PHF14 PLK1 PPP4R3A PSMB5 RAB5B RCN2 RIF1 RPLP0 SERF1A SHISA2 SLC25A25 SMAD4 SPPL2A STK17B TERF2 TIMM22 TMEM245 TPRG1L TRIT1 TUBB1 UBXN7 UVRAG WNK1 ZC3HAV1L ZIK1

Column: mmc1.docx-4-Table_S5_Prediction_of_target_genes_for_miR-183-5p_using_the_miTarBase_database_5
Genes (57): ABHD17C ANKEF1 ARHGAP21 ASNS BAG4 BTAF1 C5orf24 CCR6 CNOT6 CSNK2A1 DAP DMWD EGR1 ERC1 FOXK2 GCC1 GNL3 GUCD1 HLA-A HSPA13 ITGA5 KCNS2 KLHL24 LAPTM4B LRRC58 MCM4 MRTFA MTUS1 NEO1 NOTCH2 P4HB PDE8A PIGG PLOD2 PPRC1 PSMD13 RACK1 RDH11 RNF149 RPS15A SERTAD2 SHOX2 SLC2A3 SMG1 SRSF10 STK33 TENT5A TEX9 TMED4 TMPPE TRAF4 TRO TUT1 UCHL3 XIAP ZEB1 ZNF24

Column: mmc1.docx-5-Table_S6_Prediction_of_target_genes_for_miR-183-5p_using_the_TarBase_v_8_database
Genes (132): AARS1 ABCG1 ACVR2B AGO3 AHNAK ALKBH5 ANAPC2 APOL2 ARMCX5 ASPH ATG9A ATXN1L B4GALT5 BDNF BPNT2 BRD4 C5orf24 CANX CBX3 CCDC93 CD164 CDK19 CEP97 CHTOP CNIH1 COPS2 CRK DDIT4 DMD DNM1L DYRK2 EFR3A EIF3A ELAVL1 EPHA4 ERG28 ETNK1 FBXO11 FGF2 FHIP2A FNIP1 FOXO1 FYRD1 G2E3 GBP4 GNB1 GOLPH3 GSTK1 GXYLT1 H3C2 HIF1A HLA-C HSPA9 IRS4 JAG1 JCAD KHNYN KLHL15 KPNA6 LAPTM4A LGR4 LRP6 LYRM2 MAPK1 MCFD2 MEGF9 MKKS MPV17L2 MTHFD1 MYC NAA30 NCOA7 NFAT5 NR1D2 NUAK2 OXR1 PARS2 PCMT1 PCYOX1 PDE7A PDS5B PHF12 PKD2 PLEKHG5 POLR2D PPP1R12A PPP4R3A PPRC1 PROX1 PSMA2 PTPN1 PURB RABGAP1 RAPGEF2 RBMS1 RIC8B RNF38 RO60 RPF1 RPUSD4 SCAP SERBP1 SERTAD2 SH3D19 SLC16A7 SLC35B3 SLC9A6 SNU13 SNX13 SPAG1 SRSF11 STK4 SURF6 TET1 TJP1 TMEM14A TMEM245 TNFRSF10B TOMM20 TRAM1 TSPAN6 U2AF1 UNC119 USP9X VPS26A WDR75 YIPF4 ZBTB1 ZEB1 ZNF197 ZNF397 ZNF711

Column: mmc1.docx-5-Table_S6_Prediction_of_target_genes_for_miR-183-5p_using_the_TarBase_v_8_database_1
Genes (132): AASDHPPT ABHD4 ADAM20 AGPAT1 AJUBA ALPI ANKEF1 AR ARPC4 ASPM ATP11B AUTS2 BARHL2 BECN1 BRF2 CAPNS1 CBX5 CCNB1 CD274 CDK2AP2 CHD2 CLCN3 CNNM2 COX15 CRKL DDX3X DMKN DORIP1 DPY19L1 E2F8 EGR1 EIF3H ELK3 EPRS1 EXOC8 FBXO28 FKBP15 FOS FOXP1 G3BP1 GEMIN7 GORASP2 GTF2A1 H3C8 HACE1 HIF1AN HMGN5 HSPH1 IMPDH2 ITGA5 JRK KIAA0040 KIAA1671 KLHL23 KPNB1 LARP1 LGR5 LRRC1 MAGED1 MAPK1IP1L MCL1 MCRIP2 MRPL42 MRTFB MTMR9 MYH9 NACA NCS1 NFATC3 NIN NR3C1 NUDT5 PA2G4 PAX9 PCMTD1 PDCD4 PDGFC PERP PHF6 PKM PLXNB1 POLR2M PPP1R16A PPTC7 PRR14L PSMC4 PTPN12 QPCTL RAC1 RACK1 RASSF5 RBPJ RIMOC1 RNF103 RNF41 RPIA S100A11 SCYL3 SERGEF SESN2 SHMT2 SLC1A4 SLC39A8 SLC75A1 SLIT2 SMG1 SNX16 SPATA33 SRSF9 STK40 TAF4 TCF12 TET2 TM2D1 TMEM165 TMEM41B TNPO1 TOX4 TRAPPC10 TRPM7 TTC3 UBXN7 UNC13B VAMP2 VPS37A WEE1 YKT6 ZBTB21 ZFHX4 ZNF207 ZNF451 ZNF74

Column: mmc1.docx-5-Table_S6_Prediction_of_target_genes_for_miR-183-5p_using_the_TarBase_v_8_database_2
Genes (131): ABAT ABL2 ADNP AGPAT5 AK2 AMD1 ANKRD12 ARF1 ARPP19 ATAD1 ATP5F1B AVL9 BAZ1B BRI3BP C19orf12 C6orf120 CAV1 CCDC117 CCND1 CDAN1 CDK4 CEP295 CHD4 CLDN12 CNOT2 COX7C CSDE1 DGKE DMWD DSP EAF1 EI24 EIF4A1 ELK4 ERC1 EXOG FBXO32 FKBP1A FOSB FOXRED2 GAPVD1 GFM1 GNG5 GPBP1L1 GTF2H3 H4C3 HADHB HIPK2 HNRNPA1 HUWE1 INSIG1 ITGB1 KCTD13 KLHL24 KRAS LARP4 LHFPL2 LRRC3 MAGT1 MARCHF5 MCM4 MGAT5 MLXIP MSH6 MTPN MYLIP NASP NDUFS2 NFE2L1 NKRF NRAS NUP62 PACS1 PCBP1 PCLAF PCNA PDCD6 PDIK1L PEX12 PHIP PLAG1 PMAIP1 POLR3A PPP2CA PRCC PRRC1 PSMD7 PTPN4 R3HDM2 RAD17 RAVER2 RCN2 RNF126 RNMT RPL17 SACS SEC11A SERINC1 SFPQ SHOC2 SLC20A1 SLC50A1 SMAD4 SMIM14 SOBP SPRED1 SSH1 STT3A TAPBP TCF20 TENT5A TET3 TM9SF3 TMEM168 TMEM43 TNPO3 TP53 TRIB1 TRPS1 TTC6 UCHL3 UQCRC1 VANGL2 VTA1 WNK1 YOD1 ZBTB34 ZFP36L1 ZNF217 ZNF460 ZNF770

Column: mmc1.docx-5-Table_S6_Prediction_of_target_genes_for_miR-183-5p_using_the_TarBase_v_8_database_3
Genes (131): ABCB10 ACTB ADPGK AKAP9 AMDHD2 ANKRD28 ARHGAP11A ARRDC4 ATF2 ATP6V0E1 AZIN1 BAZ2A BRAF BRMS1L CBFB CCDC127 CCNE2 CDC27 CELF1 CHMP2B CLIC4 COA7 CPEB2 CSNK1A1 DHX30 DNAH3 DTWD1 ECPAS EEF1G EIF1 EIF4A2 EMC3 ERICH1 EZR FBXO45 FKBP4 FOXK2 FPGS GAS1 GGA3 GOLGA4 GPAT4 GPRIN3 GTF3A H2AC13 H4C5 HCFC1 HNRNPK IDI1 IPO4 ITGB8 KCTD20 KIF2A KLHL28 KYNU LATS1 LIMS1 LRRC58 LTAP1 MAL2 MBD6 MDH1 MGMT MOB1B MSL3 MTUS1 MYO10 NBN NECAP1 NFIA NLGN1 NSA2 OR5P2 PAG1 PCBP2 PCNX3 PDE12 PDLIM1 PFN1 PHLDB2 PLAGL2 PNISR POLR3G PPP2R2D PRDM1 PRRG1 PTEN PTPRJ RAB21 RAI2 RBM12B RDX RNF139 ROBO2 RPLP1 SACK1A SAFB SEC31A SERINC3 SFXN1 SKIC2 SLC25A36 SLC5A3 SMAD7 SNAI2 SOCS6 SRCAP STAT2 STYX TBC1D16 TCF7L2 TEX10 TMED10 TMEM170A TMEM97 TNRC18 TP53INP1 TRIM33 TSN TTF2 UHMK1 USO1 VAPB VTI1A XYLT2 YTHDF3 ZC3H11A ZFP36L2 ZNF267 ZNF574 ZNF780A

Column: mmc1.docx-5-Table_S6_Prediction_of_target_genes_for_miR-183-5p_using_the_TarBase_v_8_database_4
Genes (131): ABCB7 ACTR1A AFF4 AHCTF1 ALDOA AMMECR1L AP3M1 ARHGAP12 ARSG ATF6B ATP6V1B2 B3GNT2 BBS10 BRD2 BZW1 C21orf91 CAB39 CBL CCDC50 CCNI CDC37L1 CELF2 CHPF2 CLOCK COG8 CRAMP1 CTDSP1 DHX40 DNAJC13 DYNC1H1 EEF2 EIF2AK2 EIF4E2 ENC1 ERO1A FAM111A FBRSL1 FECH FMN1 FOXN2 FRMD6 GATA6 GIGYF1 GOLGA7 GRN GTF3C4 H4C11 HDDC2 HS2ST1 IGF1R IQGAP1 ITM2B KDELR2 KIAA1217 KIF5B KMT2D LAMP2 LATS2 LLGL1 LSM11 MAP3K13 MBNL1 MED13 MIER3 MOB4 MTA2 MUC5B MYO19 NCAPH NEFL NFIC NLRP2 NSF OSBPL8 PAK1 PCGF5 PCNX4 PDE3A PDPR PFN2 PIGC PLCB4 POGK POP7 PPP2R5C PRKAR1A PRRG4 PTMS PTTG1IP RAB22A RAN RBM19 REV3L RNF146 ROCK2 RPS18 SAMD9 SELENOT SERP1 SFXN2 SLC15A4 SLC25A40 SLC6A6 SMARCD1 SNRPD3 SOD2 SREK1IP1 STC2 SUCO TBC1D2B TDRD7 THOC5 TMED8 TMEM184C TMEM98 TNRC6A TPM3 TRNT1 TSNAX TTL ULK1 USP1 VASP WBP2 YAP1 YWHAG ZC3HAV1 ZIK1 ZNF281 ZNF652 ZNF780B

Column: mmc1.docx-5-Table_S6_Prediction_of_target_genes_for_miR-183-5p_using_the_TarBase_v_8_database_5
Genes (132): ABCD3 ACTR3C AGO2 AHCYL1 ALG10B AMOTL2 AP5B1 ARID4B ASF1B ATG2B ATP5IF1 B4GALT1 BCL2L11 BRD3 C11orf58 CALU CBX2 CCDC6 CCNT1 CDH1 CENPL CHRNA5 CMTR1 COMMD8 CREB3L2 DBI DIAPH1 DNAL1 DYRK1A EFNA1 EIF2B1 EIF5A EPDR1 ERP44 FAM13B FBXL2 FER FNDC3B FOXN3 FUT8 GBF1 GNA13 GOLIM4 GSE1 GTSE1 H2BC17 HELLS HLA-A HSBP1 ILF2 IRF4 ITPR1 KDM3B KLF6 KPNA4 LANCL1 LENG8 LPP LUZP1 MAP3K2 MBNL2 MED21 MIF MON2 MTCH1 MVD NAA11 NCKAP5 NETO2 NFYC NOAZFP NPRL3 NTN4 OTUD5 PANK3 PCK2 PCSK6 PDE4D PDS5A PGRMC2 PIP5K1C PLEKHA1 POLR1B PPP1CC PPP6C PRLR PSEN1 PTP4A2 PUM1 RAB5B RANBP9 RBM8A RHOB RIC1 RNF217 RPA1 RPS23 SBDS SERAC1 SERPINH1 SGK3 SLC16A1 SLC29A1 SLC7A1 SMARCD2 SNTB2 SORL1 SRPRA STK35 SUPT16H TBCEL TES TIMM8B TMEM127 TMEM209 TMX1 TNRC6B TRAF4 TROAP TSPAN12 TXNIP UMPS USP19 VCP WDCP WDR5B YBX3 ZBED6 ZDHHC14 ZNF121 ZNF703 ZRANB1

Column: mmc1.docx-6-Table_S7_Autophagy-related_genes_obtained_from_the_HADb_Database
Genes (37): AMBRA1 ATF6 ATG101 ATG2B ATG5 BAG3 BID CAPN10 CASP8 CDKN2A CTSD DDIT3 EDEM1 EIF2S1 FADD FOXO1 GAPDH HDAC1 HSPA8 IRGM LAMP2 MAPK3 MTMR14 NCKAP1 NRG1 PEA15 PINK1 PTEN RAB5A RELA RUBCN SERPINA1 SPNS1 TP73 ULK3 VMP1 WDFY3

Column: mmc1.docx-6-Table_S7_Autophagy-related_genes_obtained_from_the_HADb_Database_1
Genes (36): APOL1 ATG10 ATG13 ATG3 ATG7 BAK1 BIRC5 CAPN2 CCL2 CFLAR CTSL DIRAS3 EEF2 EIF4EBP1 FOXO3 GNAI3 HDAC6 HSPB8 ITGA3 MAP1LC3A MAPK8 MTOR NFE2L2 NRG2 PELP1 PPP1R15A PTK6 RAB7A RGS19 SESN2 SQSTM1 SUPT20H TMEM74 TSC1 USP10 WDR45

Column: mmc1.docx-6-Table_S7_Autophagy-related_genes_obtained_from_the_HADb_Database_2
Genes (37): ARNT ATG12 ATG14 ATG4A ATG9A BAX BIRC6 CALCOCO2 CAPNS1 CCR2 CHMP2B CX3CL1 DLC1 EEF2K EIF4G1 FAS GAA HGS IFNG ITGA6 MAP1LC3B MAPK8IP1 MYC NFKB1 NRG3 PEX14 PRKAB1 RAB11A RAC1 RACK1 RHEB SH3GLB1 ST13 TNFSF10 TSC2 UVRAG WDR45B

Column: mmc1.docx-6-Table_S7_Autophagy-related_genes_obtained_from_the_HADb_Database_3
Genes (37): ARSA ATG16L1 ATG4B ATG9B BCL2 BNIP1 CAMKK2 CASP1 CD46 CHMP4B CXCR4 DNAJB1 EGFR ERBB2 FKBP1A GABARAP GOPC HIF1A IKBKB ITGB1 KIF5B MAP1LC3C MAPK9 NAF1 NKX2-3 P4HB PEX3 PRKAR1A RAB1A RAF1 RPS6KB1 SIRT1 STK11 TP53 TUSC1 VAMP3 WIPI1

Column: mmc1.docx-6-Table_S7_Autophagy-related_genes_obtained_from_the_HADb_Database_4
Genes (37): ARSB ATG16L2 ATG4C ATIC BCL2L1 BNIP3 CANX CASP3 CDKN1A CLN3 DAPK1 DNAJB9 EIF2AK2 ERN1 FKBP1B GABARAPL1 GRID1 HSP90AB1 IKBKE ITGB4 KLHL24 MAP2K7 MBTPS2 NAMPT NLRC4 PIK3C3 PRKCD PRKN RAB24 RB1 RPTOR SIRT2 TBK1 TP53INP2 ULK1 VAMP7 WIPI2

Column: mmc1.docx-6-Table_S7_Autophagy-related_genes_obtained_from_the_HADb_Database_5
Genes (37): ATF4 ATG2A ATG4D BAG1 BECN1 BNIP3L CAPN1 CASP4 CDKN1B CTSB DAPK2 DRAM1 EIF2AK3 ERO1A FOS GABARAPL2 GRID2 HSPA5 IL24 ITPR1 LAMP1 MAPK1 MLST8 NBR1 NPC1 PARP1 PIK3R4 PRKCQ RAB33B RB1CC1 SAR1A SPHK1 TM9SF1 TP63 ULK2 VEGFA ZFYVE1
